Paper: PMC4416191 (part 8 of 15)
Gene lists read by software from the paper's tables and supplementary files (Rummagene). Names were converted to human gene symbols, whatever the organism studied; row order is not kept.

Column: 1471-2164-16-S4-S1-S5.xlsx-core_pairs_OV-ceRNA2
Genes (2284): ABCD3, ABCE1, ABHD4, ABI1, ABITRAM, ABL1, ABLIM1, ACACA, ACAD8, ACADM, ACBD3, ACLY, ACO1, ACP1, ACSL1, ACSL3, ACTMAP, ACTN1, ACTR1A, ACTR2, ACVR1, ADA2, ADAM9, ADD1, ADD3, ADGRA3, ADGRG1, ADGRL3, ADGRL4, ADIPOR2, ADNP, ADNP2, ADPGK, ADSS2, AFTPH, AGK, AGL, AGO1, AGPAT1, AGPAT5, AHCYL1, AHR, AK1, AK2, AKAP11, AKAP12, AKTIP, ALDH3A2, ALDH7A1, ALG6, ALG9, ALKBH1, AMD1, AMFR, AMOTL2, AMPD2, ANK2, ANKMY2, ANKRA2, ANKRD10, ANKRD11, ANKRD17, ANKRD27, ANKRD46, ANKRD49, ANKRD6, ANOS1, ANP32E, ANXA4, ANXA6, ANXA7, AOPEP, AP1G1, AP1S2, AP2A2, AP2B1, AP2M1, AP3D1, AP3M2, AP3S2, APBA2, APH1A, APLP2, APMAP, APOLD1, APP, APPBP2, APPL1, APPL2, AQP1, AQP4, ARCN1, AREL1, ARF1, ARF3, ARF6, ARFGAP3, ARFIP2, ARHGAP12, ARHGAP29, ARHGAP5, ARHGEF18, ARHGEF2, ARHGEF3, ARHGEF6, ARHGEF7, ARID1A, ARID5B, ARL1, ARL4A, ARL4C, ARL5A, ARMC1, ARMCX3, ARNT2, ASAH1, ASCC3, ASH2L, ASRGL1, ASTN1, ASXL2, ATF1, ATF3, ATG12, ATG5, ATP10D, ATP1A2, ATP1B2, ATP2A2, ATP2B1, ATP2B4, ATP2C1, ATP6V0E1, ATP6V0E2, ATP6V1A, ATP6V1B2, ATP6V1D, ATP6V1E1, ATP6V1G2, ATP9A, ATRX, ATXN1, ATXN10, ATXN2, AUTS2, AZIN1, B3GAT1, B4GALT5, BABAM2, BACE1, BAG1, BAG5, BAMBI, BAZ1B, BAZ2B, BBS1, BBS10, BBS4, BCAS2, BCL10, BCL2L13, BCL6, BCL7B, BCLAF1, BDH2, BECN1, BET1, BEX4, BFAR, BID, BIN1, BLCAP, BMAL1, BMERB1, BMI1, BMPR1A, BNIP3, BPGM, BPTF, BRD2, BRD3, BRD4, BSCL2, BSDC1, BTAF1, BTBD1, BTBD3, BTG3, BUB3, BUD23, BZW1, C11orf58, C11orf68, C1D, C1S, C1orf174, C1orf216, C2CD5, C2orf42, C3AR1, C5orf15, C5orf22, C6orf120, C6orf62, C8orf33, C9orf78, CA12, CA2, CAAP1, CAB39, CACYBP, CADM1, CALCOCO2, CALD1, CALM1, CALM3, CALR, CALU, CAMLG, CAMSAP2, CAND1, CANT1, CANX, CAP2, CAPRIN1, CAPRIN2, CAPZA1, CAPZA2, CAPZB, CARHSP1, CASC3, CASD1, CASK, CASP3, CAST, CAT, CAV1, CAVIN1, CBFB, CBR4, CBX1, CBX3, CBX5, CBX6, CBY1, CCDC28A, CCDC47, CCDC59, CCDC86, CCDC92, CCN1, CCN2, CCNB1, CCNC, CCND2, CCND3, CCNG1, CCNL1, CCT6A, CD151, CD163, CD164, CD2BP2, CD302, CD44, CD46, CD47, CD53, CD59, CD83, CD93, CDC23, CDC25B, CDC42, CDC42BPA, CDC50A, CDH11, CDH2, CDIPT, CDK2AP2, CDKN1A, CDKN1B, CDKN2AIP, CDS2, CDV3, CDYL, CEBPG, CELSR2, CENPF, CENPU, CEP170, CEP350, CEP57, CEP68, CEPT1, CERK, CERT1, CES2, CHCHD3, CHCHD7, CHD1, CHD9, CHFR, CHL1, CHMP1B, CHMP2B, CHMP7, CHN1, CHORDC1, CHST10, CHST12, CHST2, CHSY1, CIAO1, CIAPIN1, CIRBP, CISD1, CKAP2, CKAP4, CKS1B, CLASP1, CLASP2, CLCN3, CLDND1, CLEC2B, CLIC4, CLINT1, CLIP2, CLIP3, CLK4, CLN5, CLSTN1, CMTM6, CNDP2, CNIH1, CNOT2, CNOT7, CNOT8, CNP, CNTNAP1, COASY, COBL, COG2, COG5, COIL, COL1A2, COL3A1, COL4A1, COL4A2, COL4A5, COL5A2, COL6A3, COLEC12, COLGALT2, COMMD10, COMMD3, COMMD8, COMMD9, COMT, COPA, COPS2, COPS6, COPS7A, COPS8, COPZ1, COQ10B, COQ9, CORO1C, CORO2B, COTL1, COX11, COX7A2L, CP, CPD, CPNE1, CPNE3, CPSF4, CPSF6, CRBN, CREB3L2, CREBL2, CREG1, CRIM1, CRK, CRLF3, CRMP1, CRNKL1, CROT, CRTC3, CRY1, CRYZ, CRYZL1, CS, CSDE1, CSE1L, CSF1R, CSK, CSNK1A1, CSNK1D, CSNK1E, CSNK1G2, CSNK2A1, CSNK2A2, CSRP1, CSTF3, CTBP2, CTCF, CTDSP1, CTDSP2, CTNNA1, CTNNA2, CTNNBIP1, CTNND1, CTNND2, CTR9, CTSA, CTSK, CTSO, CTSS, CUL1, CUL2, CUL3, CUL4A, CUL5, CX3CR1, CXADR, CXCL10, CXCL14, CXCR4, CYB5B, CYB5R1, CYB5R4, CYBC1, CYBRD1, CYFIP2, CYP51A1, CYREN, CYRIB, DAAM1, DAAM2, DAB2, DAG1, DAP, DAP3, DARS1, DAZAP1, DAZAP2, DBF4, DBN1, DBNDD2, DCK, DCLK1, DCN, DCP1A, DCP2, DCPH1, DCTD, DCTN4, DCTN6, DCUN1D1, DDB1, DDHD2, DDIT4, DDOST, DDX17, DDX18, DDX19A, DDX21, DDX23, DDX3X, DDX42, DDX46, DDX47, DEGS1, DEK, DELE1, DENND2B, DENND4B, DENR, DEPP1, DERA, DERL1, DERL2, DEXI, DFFA, DHCR24, DHFR, DHX15, DHX40, DIMT1, DKC1, DKK3, DLAT, DLD, DLG5, DLST, DMTF1, DMXL1, DMXL2, DNAAF5, DNAJA2, DNAJA3, DNAJB1, DNAJB14, DNAJB6, DNAJB9, DNAJC15, DNM1L, DNPEP, DOCK4, DOK5, DPF2, DPM2, DPP3, DPP6, DPP8, DPY19L1, DPY19L4, DPYD, DPYSL3, DR1, DSE, DTNA, DTX4, DUSP1, DUSP22, DUSP6, DUT, DVL3, DYNC1LI1, DYNLT3, E2F3, E2F6, EBAG9, ECHDC1, ECM2, EDNRB, EEIG1, EFCAB14, EFEMP1, EFHC1, EFHD1, EFHD2, EFNA1, EFNB2, EFS, EGFR, EGR1, EHBP1, EHD4, EI24, EID1, EIF1AX, EIF2AK1, EIF2AK3, EIF2S1, EIF2S2, EIF3A, EIF3B, EIF3J, EIF4B, EIF4E, EIF4EBP2, EIF4G3, EIF4H, EIF5, EIF5B, EIPR1, ELAVL1, ELF1, ELMO1, ELMO2, ELOA, ELOB, ELOC, ELOVL1, EMC1, EMC8, EMP1, ENAH, ENC1, ENDOD1, ENO2, ENPP2, ENTPD6, ENTR1, ENY2, EP300, EPAS1, EPB41L2, EPCIP, EPHA4, EPM2AIP1, EPS15, EPS8, ERBIN, ERCC8, ERGIC2, ERLIN2, ERP29, ESF1, ETF1, ETFRF1, ETV5, EVI2A, EXOC1, EXT2, EXTL2, EZH2, F13A1, F2R, F3, F8, F8A1, FADD, FADS1, FADS2, FAM107A, FAM111A, FAM120A, FAM131A, FAM222B, FAM32A, FAM53C, FAM89B, FAM8A1, FARP1, FBXL12, FBXL5, FBXL7, FBXO21, FBXO28, FBXO3, FBXO34, FBXO9, FBXW11, FBXW2, FCGR2A, FCGRT, FCHSD2, FDFT1, FDX1, FEM1C, FEN1, FEZ2, FHL1, FILIP1L, FIP1L1, FJX1, FKBP1A, FLNC, FLOT1, FMR1, FN1, FN3KRP, FNBP1, FNBP1L, FNBP4, FNDC3A, FNDC3B, FNDC4, FOS, FOXG1, FOXO1, FRYL, FSCN1, FSTL1, FTO, FUBP3, FUCA1, FUS, FUT8, FXR1, FZD3, FZD7, G3BP1, G3BP2, GAB2, GABBR1, GADD45A, GAL3ST4, GALNS, GALNT1, GALNT7, GANAB, GAPVD1, GARRE1, GATAD1, GATAD2A, GATM, GBE1, GBP1, GBP2, GCA, GCC2, GCLC, GCLM, GCSH, GDI1, GDI2, GEM, GET1, GFAP, GFPT2, GGA1, GGNBP2, GGPS1, GHITM, GID8, GIMAP4, GINS1, GIPC1, GLB1, GLDC, GLG1, GLIPR1, GLRX, GLRX5, GLUD1, GMFB, GNA12, GNAI2, GNAI3, GNB1, GNG12, GNG4, GNPDA1, GNS, GOLGA4, GOLGA8A, GOLGB1, GOLM1, GOLPH3, GOLPH3L, GOLT1B, GORASP1, GORASP2, GOSR1, GOT1, GOT2, GPATCH8, GPBP1L1, GPD1L, GPI, GPKOW, GPNMB, GPR137B, GPR19, GPR37, GPRASP1, GPRC5B, GPSM2, GPX3, GPX7, GRAMD2B, GRB10, GRB2, GRIA2, GRPEL1, GRSF1, GSDME, GSK3B, GSPT1, GSPT2, GSTA4, GSTM3, GTF2A2, GTF2B, GTF2E1, GTF2E2, GTF2H1, GTF2H5, GTF2I, GTF3C1, GTF3C2, GYG1, GYS1, H1-0, H2AZ2, H2BC21, HABP4, HACD2, HACD3, HADH, HADHA, HARS1, HARS2, HCCS, HCLS1, HDAC1, HDAC2, HDAC9, HDDC2, HDGF, HDGFL3, HDHD5, HDLBP, HEATR1, HEBP1, HECA, HECTD3, HEG1, HELZ, HERC2, HEXA, HGSNAT, HK1, HLA-DPB1, HLTF, HMBOX1, HMGB2, HMGB3, HMGCL, HMGCR, HMGN4, HMOX1, HNRNPA0, HNRNPC, HNRNPDL, HOMER1, HPRT1, HPS5, HRH1, HS1BP3, HS2ST1, HSD17B11, HSDL2, HSPA2, HSPA9, HSPB8, HSPBAP1, HSPH1, HYOU1, IBTK, ICE1, ICE2, ICMT, ID1, ID2, ID4, IDH1, IDH3A, IER2, IER5, IFI44L, IFIT5, IFNGR2, IFRD1, IFT57, IFT81, IFT88, IGF2BP2, IGF2R, IGFBP3, IGFBP4, IGFBP5, IGSF3, IL10RB, IL13RA1, ILF3, IMMT, IMP3, IMPA1, ING3, INHBB, INPP5A, INPP5F, INSIG1, INSIG2, INSM1, IPO9, IQGAP1, IRAK1, IRF9, IRS2, ISCA1, ISOC1, ITFG1, ITGA5, ITGA6, ITGB1BP1, ITM2A, ITM2C, ITPKB, ITPRID2, IVNS1ABP, JADE1, JAG1, JAK1, JAM3, JMJD1C, JOSD1, JPT1, JTB, JUN, JUNB, JUND, KANSL2, KBTBD11, KBTBD2, KCMF1, KCNJ16, KCNJ2, KCTD12, KCTD3, KCTD5, KDELR1, KDELR2, KEAP1, KHDC4, KHDRBS3, KHSRP, KIAA0232, KIDINS220, KIF13B, KIF1A, KIF1B, KIF2A, KIF3B, KIF5B, KIF5C, KIFBP, KLC1, KLF10, KLF2, KLF6, KLHDC3, KLHL2, KLHL21, KLHL23, KLHL9, KMT5B, KPNA1, KPNA2, KPNA3, KPNB1, KRAS, KRCC1, KRR1, KRT10, KYAT3, LAGE3, LAMC1, LAMP1, LAMP2, LANCL1, LANCL2, LAPTM5, LARP1, LARS1, LASP1, LBR, LDOC1, LEMD3, LEPROT, LEPROTL1, LETMD1, LHFPL2, LHFPL6, LIMA1, LIMCH1, LIMS1, LITAF, LMAN2L, LMO2, LMO3, LMO4, LPL, LRIG1, LRP1, LRP10, LRP4, LRPAP1, LRPPRC, LRRC17, LRRC40, LRRC59, LRRC8D, LRRFIP1, LRRTM2, LSAMP, LSG1, LSM1, LSM12, LSM14A, LSM5, LTBP1, LUC7L, LUC7L2, LYN, LYPLA1, LYRM1, LYRM2, LYRM4, LYZ, LZTFL1, M6PR, MACF1, MACIR, MACROH2A1, MAD2L1, MAEA, MAFB, MAFF, MAGEF1, MAGI2, MAML1, MAN1C1, MAN2A1, MAN2B2, MANSC1, MAP1LC3B, MAP2, MAP2K1, MAP3K15, MAP3K4, MAP4, MAP4K3, MAP4K4, MAP7D1, MAPK1, MAPK10, MAPK6, MAPRE1, MAPT, MARCHF2, MARCHF3, MARCHF6, MARCHF7, MARCKS, MARF1, MARK3, MARK4, MAT2A, MAT2B, MATN2, MBD1, MBD3, MBD4, MBNL1, MBP, MCAM, MCFD2, MCL1, MCM3, MCM6, MCTS1, MCUR1, ME2, MEA1, MED1, MED13, MED17, MED21, MED23, MED27, MED28, MED4, MEGF9, MEIS1, MEIS2, MEMO1, MEN1, MEPCE, METAP1, METAP2, MEX3C, MFHAS1, MFN2, MFSD1, MGAT1, MGLL, MGP, MGRN1, MID1, MID1IP1, MIEF1, MINPP1, MIS12, MKNK1, MKNK2, MKRN1, MKRN2, MLC1, MMD, MMP2, MMUT, MNT, MOAP1, MOB4, MOCS2, MORC3, MOSPD1, MOXD1, MPC1, MPC2, MPDU1, MPDZ, MPHOSPH6, MPP1, MRC2, MREG, MRFAP1L1, MRM2, MRPL11, MRPL15, MRPL17, MRPL19, MRPL22, MRPL24, MRPL28, MRPL34, MRPL35, MRPL42, MRPL49, MRPL57, MRPL9, MRPS10, MRPS11, MRPS14, MRPS16, MRPS18A, MRPS18B, MRPS2, MRPS27, MRPS35, MRPS7, MRTFB, MRTO4, MS4A4A, MS4A6A, MSMO1, MSN, MSRA, MSRB1, MSRB2, MSX1, MTCH2, MTCP1, MTDH, MTERF1, MTHFD2, MTMR1, MTMR2, MTMR4, MTMR6, MTMR9, MTREX, MTUS1, MX1, MXI1, MXRA5, MXRA8, MYC, MYCBP2, MYD88, MYH10, MYLK, MYO10, MYO1B, MYO6, NAP1L1, NAP1L3, NAP1L4, NAPA, NASP, NAT10, NAV2, NBN, NBR1, NCALD, NCAN, NCBP2, NCK2, NCOA1, NCOA6, NCOR1, NDE1, NDEL1, NDN, NDP, NDRG1, NDRG2, NDRG3, NDRG4, NDUFA10, NDUFA5, NDUFA9, NDUFC2, NECAP1, NECAP2, NEDD8, NEDD9, NEK4, NELL2, NETO2, NEU1, NFASC, NFE2L1, NFIB, NFIC, NFIL3, NGDN, NGLY1, NIBAN1, NID1, NINJ1, NIPSNAP1, NIPSNAP2, NISCH, NKAPD1, NKRF, NKTR, NKX2-2, NLGN1, NLGN4X, NME4, NOC3L, NOL8, NONO, NOTCH1, NOTCH2, NOVA1, NPC1, NPEPPS, NPLOC4, NPTN, NPTX2, NR2E1, NR2F2, NR3C1, NRAS, NRCAM, NREP, NRIP1, NRN1, NSF, NSFL1C, NSMAF, NSUN5, NT5C2, NT5E, NTRK2, NUAK1, NUCB1, NUDT11, NUDT3, NUDT4, NUP133, NUP153, NUP42, NUP43, NUP54, NUPR1, NUSAP1, NXN, NXT2, OAZ2, ODR4, OGA, OGDH, OGFOD1, OPA1, OPTN, ORMDL2, OS9, OSBP, OSBPL11, OSBPL1A, OSBPL8, OSBPL9, OSER1, OSTM1, OTUB1, OXCT1, OXR1, OXSR1, P4HA1, P4HB, PA2G4, PABPN1, PACSIN2, PADI2, PAF1, PAFAH1B1, PAICS, PAIP1, PAK2, PALLD, PANK2, PAPOLA, PAQR3, PAQR4, PARN, PARP1, PARVA, PAX6, PBK, PBRM1, PBX3, PCDH17, PCDH9, PCLAF, PCM1, PCMT1, PCNP, PCYOX1, PCYOX1L, PDCD10, PDCD6, PDCD6IP, PDE4B, PDE6D, PDE8A, PDE8B, PDGFA, PDGFC, PDGFRA, PDHA1, PDHX, PDIA6, PDPN, PDXDC1, PDXK, PDZD2, PEF1, PEG10, PELI1, PELO, PEMT, PEPD, PER1, PEX12, PEX19, PEX3, PFDN1, PFKFB3, PFKM, PFKP, PGK1, PGRMC1, PGRMC2, PHB1, PHC1, PHC2, PHF1, PHF11, PHF2, PHF20, PHF21A, PHIP, PHKB, PHLDA1, PID1, PIGK, PIK3R1, PIN4, PINK1, PIP5K1C, PIPOX, PITPNA, PITPNB, PITPNC1, PJA1, PJA2, PKD2, PKIA, PKN2, PLAT, PLEKHA5, PLEKHB1, PLEKHB2, PLEKHF2, PLLP, PLOD1, PLOD2, PLP1, PLPBP, PLPP1, PLPP3, PLPPR4, PLS3, PLSCR1, PLSCR3, PLSCR4, PMM1, PMPCB, PNMA1, PNMA2, PNN, PNO1, PNPO, PNRC1, PNRC2, PODXL, POGK, POGZ, POLA1, POLD3, POLDIP2, POLE3, POLI, POLR2E, POLR2F, POLR2H, POLR2J, POLR2K, POLR3B, POLR3K, POMGNT1, POP4, POSTN, POT1, POU3F2, PPA2, PPCS, PPIC, PPID, PPIF, PPM1D, PPM1G, PPME1, PPP1CB, PPP1R10, PPP1R11, PPP1R12A, PPP1R3C, PPP2CA, PPP2CB, PPP2R1A, PPP2R2A, PPP2R5C, PPP2R5E, PPP3CA, PPP3CB, PPP4R1, PPP6C, PRAF2, PRC1, PRDX3, PREB, PRELID3B, PREPL, PRKACB, PRKAG1, PRKAR1A, PRKAR2B, PRKD1, PRKDC, PRKRA, PRKRIP1, PRMT3, PRNP, PROM1, PROS1, PRPF19, PRPF4, PRPF40A, PRPS1, PRPS2, PRPSAP1, PRPSAP2, PRR13, PRRC1, PRSS23, PRUNE2, PSAT1, PSD3, PSEN1, PSIP1, PSMA5, PSMD10, PSMD13, PSMD3, PSMD5, PSMD7, PSMD8, PSMD9, PSME3, PSMF1, PSRC1, PTBP1, PTCD3, PTDSS1, PTK2, PTP4A1, PTPA, PTPN11, PTPN13, PTPN4, PTPRE, PTPRF, PTPRK, PTPRM, PTX3, PUM1, PUM2, PUS7, PXDC1, PXDN, PYGB, PYROXD1, QDPR, QKI, R3HDM2, R3HDM4, RAB11A, RAB14, RAB1A, RAB1B, RAB20, RAB21, RAB22A, RAB2A, RAB3GAP1, RAB3GAP2, RAB40B, RAB4A, RAB5A, RAB5B, RAB5C, RAB7A, RAB8A, RAB9A, RABGAP1, RABGEF1, RACGAP1, RAD1, RAD21, RAD23B, RAE1, RAF1, RAI14, RALA, RALB, RALBP1, RALGDS, RALY, RAMP1, RANBP2, RANBP6, RANBP9, RAP1A, RAP1GDS1, RAP2A, RAP2B, RAP2C, RASA1, RASSF2, RB1CC1, RBBP4, RBBP6, RBBP8, RBL2, RBM12, RBM15B, RBM22, RBM23, RBM25, RBM26, RBM3, RBM34, RBM5, RBM7, RBM8A, RBMS1, RBX1, RCAN1, RCAN2, RCBTB1, RCBTB2, RCHY1, RCN1, RCN2, RDH11, RDX, REEP1, REEP5, REPIN1, RER1, RETREG2, RETREG3, RETSAT, REV1, REV3L, RFC2, RFK, RFTN1, RFX5, RGL1, RGL2, RGPD5, RGS1, RGS19, RGS2, RGS5, RHEB, RHOBTB3, RHOC, RHOG, RHOQ, RHOT1, RIC8A, RIDA, RIN2, RIOK3, RIOX2, RIT1, RLF, RLIG1, RMDN1, RMI1, RNASEH1, RND3, RNF10, RNF103, RNF11, RNF111, RNF13, RNF138, RNF139, RNF14, RNF24, RNF34, RNF38, RNF4, RNF40, RNF44, RNF7, RNH1, RNPS1, RO60, ROBO1, ROCK1, RPA1, RPA2, RPL28, RPN1, RPP30, RPS6KA2, RPS6KC1, RRAGA, RRAGD, RRM2, RRS1, RSAD1, RSBN1, RSL1D1, RSRC1, RSRC2, RSU1, RTCA, RTCB, RTN1, RUBCN, RUFY1, RUFY3, RUSC1, RWDD2B, RYBP, S100PBP, SACM1L, SACS, SAE1, SALL1, SALL2, SAP130, SAP18, SAP30BP, SAR1A, SAR1B, SART1, SART3, SASH1, SATB1, SATB2, SCAMP1, SCARB2, SCCPDH, SCD, SCG5, SCIN, SCN3A, SCNM1, SCP2, SCRN1, SDC2, SDC3, SDC4, SDHC, SDHD, SEC14L1, SEC16A, SEC22B, SEC23A, SEC23B, SEC24A, SEC24B, SEC24C, SEC61A1, SEC63, SEH1L, SELENOT, SEMA5A, SEPHS1, SEPHS2, SEPTIN10, SEPTIN11, SEPTIN8, SEPTIN9, SERBP1, SERINC3, SERP1, SERPINA1, SERPINE1, SERPINH1, SERTAD2, SESN1, SETD1B, SETD3, SETD5, SETX, SF1, SF3A1, SF3A3, SF3B1, SFPQ, SFXN1, SGCB, SGSM2, SGTA, SH2B3, SH3BGR, SH3BGRL, SH3BP4, SH3BP5, SH3GL1, SH3GLB1, SH3YL1, SHC1, SHMT2, SHOC2, SHQ1, SHROOM2, SHTN1, SIAH1, SIDT2, SINHCAF, SIRT2, SLA, SLBP, SLC11A2, SLC12A7, SLC16A1, SLC1A2, SLC1A4, SLC20A1, SLC22A17, SLC24A3, SLC25A12, SLC25A13, SLC25A32, SLC25A36, SLC25A38, SLC25A4, SLC25A44, SLC25A46, SLC26A2, SLC2A1, SLC2A10, SLC30A9, SLC31A1, SLC31A2, SLC35A5, SLC35D2, SLC35E3, SLC38A1, SLC39A1, SLC39A14, SLC39A6, SLC41A3, SLC4A4, SLC6A1, SLC7A5, SLC9A6, SLTM, SMAD1, SMAD2, SMAD4, SMARCA4, SMARCA5, SMARCC2, SMARCE1, SMC4, SMC5, SMC6, SMIM7, SMNDC1, SMPD4, SMS, SMURF2, SMYD2, SNAP25, SNAP29, SNCAIP, SNN, SNRK, SNRPB2, SNRPD1, SNRPD3, SNRPE, SNU13, SNW1, SNX10, SNX11, SNX19, SNX2, SNX27, SNX4, SNX5, SNX6, SNX7, SOBP, SOCS2, SOD2, SON, SORD, SORL1, SOX11, SOX2, SOX4, SOX9, SP3, SPAG9, SPART, SPECC1L, SPEN, SPG11, SPG21, SPG7, SPIN1, SPOCK1, SPOP, SPRY1, SPRY2, SPRY4, SPTLC1, SPTSSA, SQSTM1, SRP19, SRP72, SRPK2, SRPRA, SRPRB, SRPX, SRR, SS18L1, SS18L2, SSBP2, SSPN, SSR1, SSR3, SSRP1, ST13, STAG1, STAG2, STAM, STAMBP, STAT1, STAT3, STAU1, STEAP3, STK17A, STK24, STK25, STK38L, STK39, STMN1, STOM, STON1, STX12, STX18, STX4, STXBP1, STXBP3, SUCLG2, SUCO, SUMO1, SUMO3, SUMO4, SUPT16H, SUPT4H1, SUPT7L, SUSD6, SUZ12, SV2A, SWAP70, SYF2, SYNCRIP, SYNE2, SYNGR2, SYNJ2BP, SYPL1, SYT11, TAF11, TAF2, TAF7, TAGLN, TAGLN2, TANK, TAOK3, TAP1, TAPBP, TARDBP, TASOR, TASOR2, TATDN2, TAX1BP1, TBC1D15, TBC1D9B, TBCC, TBK1, TBL2, TBPL1, TCAF1, TCERG1, TCF4, TCFL5, TCIM, TCTA, TCTN3, TDG, TENM4, TENT5A, TERF1, TERF2, TEX2, TEX261, TFB2M, TFE3, TFG, TFRC, TGFB1I1, TGFBI, TGIF1, TGOLN2, THAP11, THAP12, THBS2, THOC2, THTPA, THUMPD1, THY1, TIA1, TIGAR, TIMCC, TIMM10, TIMM13, TIMM17A, TIMM23, TIMP2, TIMP3, TIPARP, TIPRL, TJP1, TJP2, TLCD3A, TM4SF1, TM9SF3, TMBIM1, TMBIM4, TMCO1, TMED2, TMED3, TMED5, TMED7, TMED9, TMEM100, TMEM106B, TMEM109, TMEM123, TMEM127, TMEM131, TMEM135, TMEM14A, TMEM165, TMEM168, TMEM176A, TMEM184B, TMEM230, TMEM248, TMEM255A, TMEM33, TMEM41B, TMEM43, TMEM47, TMEM50A, TMEM50B, TMEM70, TMEM87A, TMEM97, TMEM9B, TMOD1, TMT1A, TNFAIP6, TNFRSF1A, TNFRSF21, TNIK, TNIP1, TNIP2, TNKS2, TNPO1, TNPO3, TNS3, TOB1, TOB2, TOMM20, TOMM70, TOP1, TOP2A, TOPBP1, TOPORS, TOR1A, TOR1AIP1, TOR1B, TP53BP2, TPCN1, TPD52, TPD52L2, TPM4, TPP1, TPP2, TPR, TPST1, TPST2, TPX2, TRAK2, TRAM1, TRIAP1, TRIB1, TRIB2, TRIM13, TRIM2, TRIM22, TRIM24, TRIM27, TRIM33, TRIM37, TRIM44, TRIM8, TRIM9, TRIOBP, TRPS1, TSC1, TSC22D3, TSEN34, TSFM, TSLIG3A, TSN, TSNAX, TSPAN12, TSPAN13, TSPAN14, TSPAN31, TSPAN6, TSPAN7, TSPYL1, TSPYL4, TSR2, TTC13, TTC19, TTC3, TTC4, TUBB2B, TUBB6, TUFM, TULP3, TUT7, TWF1, TXLNA, TXN2, TXNDC15, TXNDC5, TXNIP, TXNL4A, TXNRD1, UBAC1, UBAP1, UBAP2, UBE2A, UBE2B, UBE2D2, UBE2D3, UBE2E3, UBE2G1, UBE2H, UBE2L3, UBE2L6, UBE2N, UBE2Q1, UBE2V2, UBE2W, UBE2Z, UBE3A, UBE3C, UBE4A, UBL3, UBN1, UBP1, UBR5, UFD1, UFL1, UFM1, UGDH, UNC119B, UNC13B, UNG, UPF3A, UPF3B, UQCC1, UQCRB, URI1, URM1, USF2, USO1, USP10, USP13, USP14, USP16, USP22, USP25, USP3, USP33, USP34, USP4, USP47, USP7, USP8, USP9X, UTP11, UTP14C, UXS1, VAMP3, VAPA, VAPB, VAT1, VCAM1, VCAN, VCP, VDAC1, VDAC3, VEGFA, VEZF1, VGLL4, VPS13C, VPS26A, VPS37B, VPS37C, VPS45, VPS4A, VPS4B, VPS52, WAC, WARS1, WASF1, WASF3, WASHC4, WASHC5, WBP11, WBP1L, WBP2, WDR1, WDR19, WDR26, WDR3, WDR41, WDR45B, WDR47, WDR7, WDR73, WDR82, WEE1, WFS1, WIPF2, WIPI1, WIPI2, WNK1, WNT5A, WSB1, WSB2, WSCD1, WTAP, WWC3, XBP1, XKR8, XPC, XPO1, XPO6, XPOT, XRCC5, YARS1, YBX3, YEATS2, YES1, YIPF5, YIPF6, YKT6, YLPM1, YME1L1, YPEL5, YRDC, YTHDC1, YTHDF1, YTHDF2, YTHDF3, YWHAE, YWHAH, YY1, ZBTB11, ZBTB20, ZBTB35, ZBTB38, ZBTB5, ZC3H11A, ZC3H14, ZC3H7A, ZC3HAV1, ZCCHC10, ZCCHC8, ZDHHC14, ZDHHC6, ZDHHC7, ZEB1, ZFAND3, ZFAND5, ZFP36, ZFP36L1, ZFR, ZFYVE16, ZFYVE21, ZHX2, ZIC1, ZKSCAN1, ZMAT3, ZMIZ1, ZMPSTE24, ZMYM3, ZMYM4, ZMYND11, ZMYND8, ZNF106, ZNF12, ZNF140, ZNF146, ZNF148, ZNF189, ZNF195, ZNF207, ZNF22, ZNF226, ZNF26, ZNF263, ZNF266, ZNF274, ZNF292, ZNF302, ZNF331, ZNF395, ZNF410, ZNF43, ZNF532, ZNF544, ZNF562, ZNF580, ZNF587, ZNF606, ZNF611, ZNF665, ZNF706, ZNF83, ZNF91, ZSCAN18, ZWINT, ZZZ3
